Gene lists read by software from the paper's tables and supplementary files (Rummagene). Names were converted to human gene symbols, whatever the organism studied; row order is not kept.

Genes (5): IL18, CCL2, CCL20, SRD5A1, CYP19A1
Column: fendo-12-744628.nxml--Gene
Caption: normalized against that of Cyclophilina. The primers used for real-time PCR are shown in **Table 1**  Primers for RT-PCR, related to methods17β-HSDStARCYP19A1SRD5A1IFNγIL18CCL2CCL20Cyclophlin

Paper: PMC8552032
